Paper: PMC12670361
Source: Rummagene, which extracts columns of genes from supplementary tables. Genes are given as human symbols even where the study used another organism, and not in the table's order.

Column: or-55-01-09024.nxml-Table_I-SOX_member
Genes (10): SOX1, SOX17, SOX18, SOX2, SOX30, SOX4, SOX5, SOX6, SOX7, SOX9
